Paper: PMC6352349
Gene lists read by software from the paper's tables and supplementary files (Rummagene). Names were converted to human gene symbols, whatever the organism studied; row order is not kept.

Column: 12881_2019_756_MOESM2_ESM.xls-Sheet1-Genes
Caption: SNPs between the patient and control groups according to the Pc values (Additional file **2**)  Table S2. The distributions of allelic and genotypic frequencies for 39 SNPs were listed in the table. The details of HWE, P value, Pcorrect value, OR and 95%CI were also shown. (XLS 102 kb)
Genes (15): ABCA1, ARMS2, C2, C3, CETP, CFB, CFH, CFI, CX3CR1, FLT1, KDR, RAD51B, SERPING1, TRIB1, VEGFA

Column: 12881_2019_756_MOESM2_ESM.xls-Sheet2-Genes; 12881_2019_756_MOESM2_ESM.xls-Sheet3-Genes
Genes (5): ARMS2, CFH, CX3CR1, KDR, VEGFA
